Paper: PMC2768459
Gene lists read by software from the paper's tables and supplementary files (Rummagene). Names were converted to human gene symbols, whatever the organism studied; row order is not kept.

Column: 6605275x5.xls-Hoja1-Supplementary_Table_S2_Differentially_expressed_genes_within_the_ESR1-negative_BRCA1_tumors; 6605275x8.xls-differences_AvsB-Syupplementary_Table_S5_Value_of_the_change_in_magnitude_for_all_the_genes_used_for_the_clustering_analysis
Caption: Click here for additional data file
Genes (642): ABCC2, ABCC4, ABHD12B, ACO1, ACP5, ACSS2, ACTA1, ACTR8, ACVR2B, ADAM10, ADGRV1, ADH4, ADORA1, AGO1, AGT, AHR, AIF1, AKAP9, AKR1B1, AKT1, ALDH2, ALDH3A1, ALDOA, ALG2, ALOX5AP, AMOTL1, ANP32B, AP2B1, APOH, ARAP2, ARHGAP25, ARIH1, ARL2BP, ARL4D, ARL8B, ASGR2, ASPN, ATG9B, ATP6AP1, ATXN7L1, AURKA, BACH1, BAG4, BCL11A, BCL7B, BFAR, BLK, BLMH, BMERB1, BMP2, BMP4, BMX, BNIP3L, BTAF1, C19orf44, C1QB, C1QC, C1S, C1orf198, C3AR1, CAPG, CAPN12, CAPN3, CBL, CBX3, CCL3, CCL3L1, CCL4L2, CCNE2, CCNF, CCNG1, CCNQ, CCR5, CCR7, CCR9, CCT7, CD2, CD24, CD34, CD37, CD44, CD48, CD53, CD55, CD74, CD81, CD83, CD86, CD93, CDC14B, CDC25C, CDC42SE1, CDH11, CDH3, CDH5, CDK2AP1, CDS1, CEBPA, CELF2, CENPL, CERS4, CFL1, CHD1, CHKA, CIAO1, CLEC14A, CLIP1, CLMN, CMTM7, CNKSR1, CNTNAP1, COL11A1, COL17A1, COL1A1, COL4A2, COL4A6, COL5A2, COL6A3, COX15, CRISPLD2, CRKL, CRNKL1, CRYAB, CRYBG2, CSE1L, CSF1R, CSF2RB, CSK, CTH, CTHRC1, CTNND1, CTSH, CTSS, CX3CL1, CXCL10, CXCL9, CXCR5, CYLD, CYP11B1, CYP51A1, CYP7B1, CYSTM1, CYTH4, CYYR1, DAB2, DAPK3, DCAF8, DDB2, DDX39A, DDX3Y, DDX41, DDX51, DDX56, DIO3, DLGAP1, DMRT2, DNA2, DNAI4, DNAJC16, DNTT, DSC2, DSC3, DSEL, DTYMK, DUSP10, DUSP14, DUSP3, DUSP4, DUSP9, ECI2, EEF1E1, EEF2, EFEMP1, EFNA1, EGR2, EIF2AK2, EIF3E, EIF3I, EIF4B, EIF4EBP2, ELP5, EML4, EMP3, ENO1, ENO2, ENTPD1, ENTR1, ENTREP3, EPCAM, EPHA3, EPHB2, ERCC1, ERCC8, ERGIC1, ERRFI1, ETFA, ETFB, ETV6, EVI2A, EXOC7, EZH1, F8, F8A1, FABP1, FABP4, FABP5, FARSA, FAS, FAT2, FBXO34, FCGR1A, FCGR2B, FCGR3A, FCN1, FGB, FGF4, FGL2, FHL5, FKBP8, FMNL1, FMOD, FOLH1, FOXJ3, FOXO1, FST, FTSJ1, FUBP1, FXYD1, GABARAP, GAGE10, GALE, GAS7, GATA1, GATA2, GBE1, GBP1, GBP2, GCA, GDA, GDF5, GIMAP6, GJA4, GLDC, GLE1, GLG1, GLUD1, GMNN, GNAS, GPD2, GPNMB, GPX2, GREM1, GSN, GSR, GSTM5, GTF2A2, GUCY1A1, GUK1, GYPA, H1-2, HBA1, HDHD3, HEMGN, HERC2, HERC4, HHEX, HIF1A, HIGD1A, HLA-A, HLA-B, HLA-DMB, HLA-DOA, HLA-DPA1, HLA-DPB1, HLA-DQA1, HLA-DQB1, HLA-DRB1, HMBS, HMGN1, HMMR, HP, HS3ST1, HSPA9, HSPB2, HSPG2, IFI30, IFNGR1, IFNGR2, IGF2BP1, IL18R1, IL1R1, IL2RB, IL6ST, IMPDH2, INHBB, INPPL1, INSIG1, IPCEF1, IPO5, IPO8, IRF8, ITGA3, ITGA4, ITGB1BP2, ITGB2, ITGB6, ITIH3, ITSN1, JUNB, KAT5, KCNE3, KCNK6, KDM4A, KIAA0408, KRT1, KRT10, KRT5, LAMA2, LAMC1, LAMP3, LATS2, LDHA, LDLRAD4, LEF1, LFNG, LGALSL, LHFPL2, LHX3, LIMK2, LMO4, LRPAP1, LRRC27, LTBP2, LTF, LYN, MAFB, MAGEA10, MAGEA3, MAGEA4, MAGEB2, MAGEC2, MAGEH1, MAML2, MAN1A1, MAP2K1, MAP2K6, MAP3K1, MARCKSL1, MCCC1, MED23, MED27, MEF2A, MEIS2, MFAP1, MFGE8, MICA, MIDEAS, MITF, MKNK1, MLANA, MMP27, MMP7, MMP8, MMP9, MNAT1, MRPL16, MRPL28, MRPS27, MS4A6A, MSH5, MST1R, MTCP1, MUL1, MXRA5, MYADM, MYC, MYRF, NEDD4L, NEDD8, NELFE, NFKBIA, NFKBIB, NFKBIE, NFYC, NINJ1, NME3, NMI, NOC3L, NPPB, NR6A1, NRCAM, NSF, NSMAF, NSUN3, NUAK1, OAS2, OCA2, OCRL, ODF2L, OGDH, OPTN, OTC, PABIR2, PAH, PANK1, PAPOLG, PARM1, PARP9, PBXIP1, PCDH17, PCK1, PCSK9, PDCD6IP, PDE2A, PECAM1, PEG10, PFKM, PGD, PGK1, PHB1, PIK3CA, PIM1, PJA2, PKLR, PKM, PKN3, PLA2G7, PLAGL2, PLCXD1, PLD1, PLEK, PLEKHG1, PLVAP, PNN, POLA2, POLDIP2, POLE, POLG2, POLR1D, POLR2C, POU3F2, PPARD, PPFIA1, PPP1R15B, PPP2R2A, PPP2R3C, PRDM2, PRF1, PRKACA, PRKACG, PRKAG2, PRKCA, PRKCH, PRKCI, PROM1, PRPS1, PRR5, PRRC2C, PRSS23, PSMA2, PSMD7, PTP4A1, PTP4A3, PTPRN2, PUM1, QTMAN, RAB14, RAB27A, RAB2A, RAB3B, RAB6A, RAB8A, RABAC1, RABGAP1, RABGAP1L, RAD17, RAD51C, RAP1A, RAP2B, RASAL1, RASGRP2, RASSF1, RASSF2, RBM39, RBP4, RELB, RFC2, RFC5, RGS1, RHAG, RHOBTB1, RHOT1, RNF111, RNF138, RNF149, RNF19B, RPA2, RPA3, RPL23A, RPL37, RPS16, RPS19, RREB1, RRM1, RRM2, RSAD2, RSPRY1, SACS, SAMD4B, SCG3, SCGB2A2, SCHIP1, SDCBP, SELENON, SEMA3A, SERINC3, SERPINA1, SERPINA4, SERPINA5, SERPINA6, SERPINB2, SERPINC1, SESN1, SF3A3, SFTPA2, SFTPD, SGK1, SHC3, SIRPA, SLC13A1, SLC15A3, SLC16A6, SLC19A2, SLC1A4, SLC25A1, SLC39A9, SMARCA4, SNRPB, SOCS3, SOD2, SP3, SPATA9, SPRR2G, SPRY3, SPSB1, SPTSSB, SS18, SSBP2, SST, SSX4, SSX5, ST14, STXBP1, STXBP5, SUPT5H, SYK, SYNE1, TAF5L, TANK, TBC1D8, TBL1XR1, TC2N, TCERG1, TEF, TES, TFAP2C, TFAP4, TFCP2, TFF1, TFPI, TGFBI, TGM2, THBD, TIAM2, TINF2, TKFC, TLDC2, TMED2, TMEM132A, TMEM176B, TMEM255A, TMEM97, TMSB4X, TNC, TNFRSF10B, TNFRSF21, TNFSF8, TOB2, TOM1L1, TOP3B, TOX, TP53I11, TP53I3, TPD52, TRA, TRAF6, TRIM22, TRIM26, TRIM69, TRNAU1AP, TSPAN13, TSPYL5, TTF2, TUBB2B, TUBB3, TUBG1, TWF2, TXNRD1, TYROBP, TYRP1, UBD, UBL3, UBR7, UFC1, UGT1A6, UQCR10, USF2, USP12, VAMP3, VCAN, VDR, VEGFD, VKORC1, VLDLR, VWF, WAC, WAPL, WDR72, WNT2B, YWHAH, ZDHHC13, ZEB1, ZFYVE16, ZIC3, ZNF160, ZNF25, ZNF263, ZNF358, ZNF491, ZNF532, ZNHIT3, ZXDC

Column: 6605275x5.xls-Hoja1-Unnamed_1
Caption: Click here for additional data file
Genes (465): ABCC2, ABCC4, ACP5, ACSS2, ACTA1, ACTR8, ACVR2B, ADARB1, ADGRB2, ADGRV1, ADH4, ADORA1, AGO1, AGT, AHR, AK4, AKAP9, AKT1, ALG2, AMOTL1, AP2B1, APOH, ARAP2, ARHGAP25, ARIH1, ARL4D, ARL8B, ASGR2, ASPN, ATP6AP1, ATP6V0A4, ATXN7, ATXN7L1, AURKA, BAIAP2, BARHL1, BCL11A, BCL7B, BFAR, BLMH, BMERB1, BMP2, BMP4, BMX, C1orf198, C3AR1, CACNA2D1, CAPG, CAPN12, CAPN3, CBL, CCNE2, CCNF, CCNG1, CCR5, CCR7, CCR9, CCT7, CD2, CD37, CD44, CD48, CD53, CD74, CD81, CD83, CD86, CD93, CDC14B, CDC25C, CDC42SE1, CDH11, CDH3, CDH5, CDK2AP1, CDS1, CELF2, CENPL, CEP55, CHD1, CHKA, CLCNKA, CLEC14A, CMTM7, CMTR2, CNTNAP1, COL1A1, COL4A2, COL4A6, COL5A2, COL6A3, COX6A1, CRISPLD2, CRNKL1, CRYAB, CRYBG2, CSE1L, CSF1R, CSF2RB, CTH, CTHRC1, CTSS, CX3CL1, CXCL10, CXCL9, CYP11B1, CYP51A1, CYP7B1, CYSTM1, CYTH4, CYYR1, DAB2, DAPK3, DCAF8, DDR2, DDX39A, DDX41, DDX51, DDX56, DIO3, DLGAP1, DMRT2, DMWD, DNA2, DNAH3, DNAI4, DNTT, DSC2, DSC3, DUSP10, DUSP3, DUSP4, DUSP9, DVL3, EEF1E1, EFEMP1, EFNA1, EGR2, EIF2AK2, EIF4B, EIF4EBP2, ELF1, ELP5, EML4, ENTREP3, EPCAM, EPHB3, ERGIC1, ERRFI1, ETFB, ETV6, EVI2A, EXOC7, EZH1, EZHIP, F8, FABP4, FABP5, FAS, FAT2, FBXO34, FCGR1A, FCGR2B, FCN1, FGB, FGF4, FGL2, FHL5, FKBP8, FMOD, FOLH1, FOXJ3, FTSJ1, GAK, GALE, GAS7, GBE1, GBP1, GBP2, GCA, GDA, GDF5, GIMAP6, GJA4, GLUD1, GMNN, GPD2, GPX2, GREM1, GRPR, GUCY1A1, GUK1, HBG2, HDHD3, HEMGN, HERC2, HIF1A, HIGD1A, HLA-DOA, HLA-DRB1, HMGN1, HMMR, HSPA9, IFNAR1, IFNGR1, IFNGR2, IGF2R, IL21, IL2RB, IL6ST, IMPDH2, INHBB, INPPL1, IPCEF1, IPO5, IPO8, ITGA3, ITGB2, ITIH3, ITSN1, JUNB, KAT5, KATNB1, KCNE3, KCNK6, KDM4A, KLF5, KRT1, KRT10, KRT5, LAMA2, LAMC1, LAMP3, LATS2, LDLRAD4, LFNG, LGALSL, LHFPL2, LIMK2, LMO4, LRPAP1, LRRC27, LTBP2, LTF, MAGEA10, MAGEC2, MAGEH1, MAN1A1, MAP2K1, MAP3K1, MCCC1, MEF2A, MFGE8, MIDEAS, MITF, MKNK1, MKRN3, MMP17, MMP27, MMP9, MNAT1, MRPL16, MRPL28, MRPS27, MS4A6A, MUL1, MX2, MXRA5, MYADM, NEDD4L, NFKBIB, NFYC, NINJ1, NOC3L, NOS3, NPPB, NPPC, NRCAM, NSMAF, NSUN3, NUAK1, OAS2, OCA2, OCRL, ODF2L, OGDH, OPTN, OSGIN2, PABIR2, PAH, PANK1, PAPOLG, PARM1, PARP9, PBXIP1, PCCA, PCDH17, PCK1, PCSK9, PDCD6IP, PDE2A, PGD, PGK1, PHB1, PIGO, PIK3CA, PIM1, PJA2, PKLR, PKM, PKN3, PLAGL2, PLCXD1, PLD1, PLEKHG1, PLVAP, POLA2, POLE, POLR1D, POU3F2, PPFIA1, PPP1R15B, PRDM2, PRF1, PRKACA, PRKACG, PRKAG2, PRKCA, PRKCH, PRKCI, PRPS1, PRR5, PTP4A1, PTPRN2, PUM1, QTMAN, RAB14, RAB24, RAB27A, RAB6B, RABAC1, RABGAP1, RAD17, RAD51C, RAP1A, RAP2B, RASAL1, RASGRP2, RASSF2, RBM39, RBP4, RELB, RELN, RFC2, RFC5, RGS1, RHOBTB1, RHOT1, RNF111, RNF138, RNF149, ROR1, RPA2, RPL23A, RPS6KB2, RRM1, RS1, RSAD2, RSPRY1, RTN2, S1PR1, SACS, SAMD4B, SCHIP1, SDCBP, SEMA3A, SERINC3, SERPINA1, SERPINA4, SERPINA5, SERPINB2, SERPINC1, SESN1, SFTPD, SGCD, SHC3, SIRPA, SLC13A1, SLC16A6, SLC20A1, SLC25A1, SLC39A9, SOCS3, SP3, SPATA9, SPRY3, SPSB1, SPTSSB, SS18, SSBP2, SSX5, STXBP5, SUPT5H, SYNE1, TAF5L, TANK, TBC1D8, TBL1XR1, TCERG1, TES, TFAP2C, TFAP4, TFCP2, TFF1, TGFBI, TGM2, THBD, TIAM2, TINF2, TKFC, TLDC2, TMED2, TMEM132A, TMEM216, TMEM255A, TMEM97, TNC, TNFRSF10B, TOB2, TOM1L1, TOP3B, TP53I11, TP53I3, TRAF6, TRIM22, TRNAU1AP, TSPYL5, TTF2, TUBB2B, TUBG1, TYROBP, TYRP1, UBL3, UBR7, UFC1, UGT1A6, UQCR10, USF2, USP12, VDR, VKORC1, VLDLR, WAC, WAPL, WDR72, WNT2B, ZDHHC13, ZIC3, ZNF160, ZNF25, ZNF263, ZNF358, ZNF491, ZNF532, ZXDC

Column: 6605275x4.xls-Hoja1-Supplementary_Table_S1_Differentially_expressed_genes_within_the_ESR1-positive_BRCA1_tumors
Caption: Click here for additional data file
Genes (202): ABCC5, ABCD3, ABCF2, ACTL6A, ADGRG6, ADIRF, ADSL, AIMP2, AK2, ALDH9A1, ANLN, ARHGAP35, ARID3A, ASNS, ASPM, ASTN2, ATF6, BAG2, BARX2, BBC3, C7, CCDC74A, CCL20, CCNA2, CCNB2, CD1C, CD3D, CDCA5, CENPF, CENPW, CEP55, CHEK1, CKS2, CLDN4, CNBP, COX7A2, CRABP2, CRLF1, CTPS1, DDX6, DGCR2, DHCR7, DIO2, DKC1, DNASE1L1, DNASE1L3, DTL, ECT2, EED, EML1, EMP2, ERBB3, ERG, ESR1, ESRP2, EXO1, F2RL2, FAM114A1, FAM8A1, FANCI, FBXO5, FIG4, FIS1, FOLR2, FRZB, GABPB2, GAL, GALNT12, GATA3, GGPS1, GIT2, GPC1, GPR180, GRK5, GRM7, GSK3B, GTF3C2, HDAC2, HOXB13, HSPA8, HSPB8, INTU, ITM2C, KCNK2, KIF3B, KNTC1, LBR, LDHB, LHFPL6, LIN9, LRATD2, MALL, MAP4K4, MCAM, MED17, MID1, MKI67, MLC1, MMS22L, MRPL50, MSH6, MXD1, NAPG, NCAPD3, NDE1, NDUFAF6, NONO, NPY, NRAS, NRP2, NUP155, ONECUT2, OSTC, PAF1, PAPOLA, PARP14, PCDH8, PHF19, PHLDA3, PIM2, PLA2G4A, PLK1, PLPP2, POLE3, POLH, POLQ, PRADC1, PRAME, PRC1, PRDX5, PRPF18, PSAT1, PSENEN, PTGES, PTPN5, RAB31, RAD51, RANBP1, REEP5, RFC4, RNASE4, RPL27A, RSPH1, RTN3, RTN4RL1, RWDD3, SCUBE2, SEC31A, SERPINE2, SETDB1, SGCE, SHMT2, SKA3, SLC25A5, SLITRK6, SRPK1, SRR, STAMBPL1, STARD10, STIL, STIP1, STMN1, STOML1, SUGT1, TACSTD2, TAF1A, TFAM, TIMP3, TMCO4, TMEFF1, TMEM125, TMLHE, TMTC3, TNFAIP8, TNFRSF11B, TP53INP1, TPBG, TPI1, TRAF5, TRAIP, TSC22D3, TTC27, TUT4, UBE2B, UBE2T, UBFD1, UCK2, UTP11, VPS28, VPS37C, VRK2, WARS1, WNK2, WWC1, XPO1, YES1, ZFP37, ZMYND11, ZNF627, ZNF641, ZNF658, ZNF76

Column: 6605275x4.xls-Hoja1-Unnamed_1
Caption: Click here for additional data file
Genes (160): ABCC5, ABCD3, ABCF2, ABITRAM, ACTL6A, ADGRG6, AFF2, AIMP2, AK2, ALDH9A1, ANLN, ARHGAP35, ASNS, ASPM, ASTN2, AUH, BAG2, BARX2, BBC3, C7, CASP2, CCDC74A, CCL20, CCNB2, CD1C, CDC42, CDCA5, CDK5, CEACAM8, CENPF, CENPW, CEP55, CHEK1, COX7A2, CRABP2, CREBL2, DDX6, DHCR7, DIO2, DNASE1, DTL, DUSP11, ECT2, EED, EML1, EMP2, ERBB3, ERG, ESR1, EXO1, F2RL2, FAM8A1, FANCL, FBXO5, FIS1, FRZB, GAL, GALNT12, GATA3, GGPS1, GIT2, GPC1, GPR180, GRK5, GRM7, GSK3B, GTF2H2C, HGF, HOXB13, HSPA8, HSPB8, ITM2C, KIF3B, KNTC1, LBR, LDHB, LHFPL6, LIN9, LRATD2, MAP4K4, MCAM, MKI67, MLC1, MMP16, MMS22L, MRPL50, MSANTD3, NCAPD3, NDE1, NONO, NOP2, NRP2, NUP155, ONECUT2, OSTC, PAF1, PAPOLA, PCDH8, PIM2, PLA2G4A, PLAAT4, PLK1, POLH, PRAME, PRC1, PRDX5, PRPF18, PSAT1, PSENEN, PSMA7, PTPN5, RAB31, RAD51, RANBP1, RARB, REEP5, RFC4, RPL27A, RTN3, RTN4RL1, SCUBE2, SEC31A, SELP, SGCE, SHMT2, SKA3, SLC12A1, SLITRK6, SRR, STAMBPL1, STIP1, STMN1, STOML1, TACSTD2, TFAM, TIMP3, TMCO4, TMEM125, TMEM258, TMLHE, TMTC3, TNFAIP8, TNFRSF11B, TP53INP1, TRAF5, TRAIP, TSC22D3, TTC27, TUT4, UBE2T, UCK2, VPS37C, WARS1, WNK2, WWC1, YES1, ZFP37, ZG16B, ZNF627, ZNF641

Column: 6605275x6.xls-Hoja1-Supplementary_Table_S3_The_94_genes_differentially_expressed_in_the_ESR1-negative_tumors_using_Bonferroni_correction
Caption: Click here for additional data file
Genes (90): ABCC2, ABCC4, ADA, AGT, ALDH1A2, APOH, ASGR2, BCAT1, BNIP3L, BTAF1, C1S, C1orf74, CCL3, CD55, CD74, CHD1, COX15, CPSF2, CXCL9, CYP51A1, DCT, EEF1E1, ENO3, ETFA, ETV4, FBLN1, FCGR3A, FGG, FST, GCA, GLUD1, HLA-DPB1, HLA-DRA, HLA-DRB1, IMPDH2, IPO8, IRF9, ITGB7, ITIH3, KDR, KIF2A, LAMA1, MAFB, MAP2K1, MAPKAPK2, MARCKSL1, MET, MITF, MLANA, MRPS27, MXRA5, NME3, NOTCH4, NSF, NT5E, OGDH, PABIR2, PCDH17, PGD, PLCXD1, PLEK, PMEL, POLR1D, POLR2C, POSTN, POU5F1, PPP2R3C, RAB27A, RAB3B, RHAG, RPS19, RREB1, SHC3, SLC15A3, SLC16A6, SLC25A1, SLC2A3, SMG7, SPARCL1, SPATA9, STAT5A, STAT5B, STXBP1, TFAP4, THBD, TKFC, TNFRSF10B, TSPYL5, TWF2, TXNIP

Column: 6605275x6.xls-Hoja1-Unnamed_1
Caption: Click here for additional data file
Genes (62): ABCC2, ABCC4, AGT, APOH, ASGR2, ASIC1, BCAT1, C1orf74, CD1E, CD74, CHD1, CPSF2, CXCL9, CYP51A1, EEF1E1, ENO3, ETV4, FOS, GCA, GLUD1, HBG2, HLA-DRB1, IFNAR1, IL21, IMPDH2, IPO8, ITGB7, ITIH3, KDR, LAMA1, LAMB3, MAP2K1, MAPKAPK2, MET, MITF, MRPS27, MXRA5, NT5E, OGDH, OSGIN2, PABIR2, PCDH17, PGD, PLCXD1, POLR1D, POSTN, RAB27A, RTN2, S1PR1, SHC3, SLC16A6, SLC25A1, SMG7, SPARCL1, SPATA9, STAT5A, STAT5B, TFAP4, THBD, TKFC, TNFRSF10B, TSPYL5
